Paper: PMC9012636
Gene lists read by software from the paper's tables and supplementary files (Rummagene). Names were converted to human gene symbols, whatever the organism studied; row order is not kept.

Column: ECAM2022-5581864.nxml--Component_target
Caption: luteolin, naringenin, jaranol, ZINC519174 (2R-7-Hydroxy-2-(4-hydroxyphenyl)-2,3-dihydrochromen-4-one), catechin, isoformononetin, kaempfride, isobavachin, and kaempferol as shown in **Table 2**  Top 10 ÜS anti-ischemic stroke active ingredients and targets with degreePIK3CAAPPPIK3RIMAPK1MAPK3AKT1PRKCDFynRAC1NF-κB1
Genes (7): RAC1 AKT1 MAPK1 MAPK3 PRKCD PIK3CA APP
